Paper: PMC6181952
Gene lists read by software from the paper's tables and supplementary files (Rummagene). Names were converted to human gene symbols, whatever the organism studied; row order is not kept.

Column: 41419_2018_1096_MOESM10_ESM.xlsx-Supp_Table_4-Unnamed_0
Caption: showed statistically differential signal between both conditions (Supplementary Table 2; GEO Series accession number GSE11**4**)  Supplementary Table 4
Genes (6): CRYAB, GDF15, KRT75, TM4SF19, UBC, UPP1

Column: 41419_2018_1096_MOESM7_ESM.xlsx-Supp_Table1-Unnamed_0
Caption: We have recently demonstrated that the reduced expression of the transcriptional coactivator PGC**1**  Supplementary Table 1
Genes (5): CREB1, ESRRG, FOXO3, MITF, PPARG
